Paper: PMC8986436
Source: Rummagene, which extracts columns of genes from supplementary tables. Genes are given as human symbols even where the study used another organism, and not in the table's order.

Column: OMCL2022-5896699.nxml--Gene
Caption: were incubated at 4°C overnight. Full details on primary antibodies used are provided in **Table 3**  The primary antibodies used in immunofluorescencePBRATG7LC3Bp62NLRP3Cleaved Caspase-1
Genes (6): ATG7, IL18, IL1B, MAP1LC3B, NLRP3, TSPO
